Paper: PMC4835843
Gene lists read by software from the paper's tables and supplementary files (Rummagene). Names were converted to human gene symbols, whatever the organism studied; row order is not kept.

Column: 40659_2016_Article_85.nxml--Gene_name
Caption: With combined score >0.4, a total of 1**3**  Top 20 genes that evaluated by subgraph centrality, betweenness centrality and degree centrality respectively in the protein–protein interaction (PPI) networkTOP2ACCNB1CCNB2BUB1BIRC5KIF11CENPFNUSAP1DLGAP5NUF2PRC1NCAPGRRM2CKS2CEP55TPX2TYMSTFRCCDKN3ASPM
Genes (20): ASPM, BIRC5, BUB1, CCNB1, CCNB2, CDKN3, CENPF, CEP55, CKS2, DLGAP5, KIF11, KIF14, NCAPG, NUF2, NUSAP1, PRC1, RRM2, TOP2A, TPX2, TYMS

Column: 40659_2016_Article_85.nxml--Gene_name_1
Genes (20): BIRC5, CCNB1, CCNB2, DDB1, FLT3, HMMR, LRRK2, LTF, MME, MMP8, MPP7, PNP, RAD23A, SPTA1, TFPI, TFRC, TOP2A, TUBB1, TYMS, VCAN

Column: 40659_2016_Article_85.nxml--Gene_name_2
Genes (20): ASPM, BIRC5, BUB1, CCNB1, CCNB2, CDKN3, CENPF, CEP55, CKS2, DLGAP5, KIF11, NCAPG, NUF2, NUSAP1, PRC1, RRM2, TFRC, TOP2A, TPX2, TYMS
